Paper: PMC12558214
Source: Rummagene, which extracts columns of genes from supplementary tables. Genes are given as human symbols even where the study used another organism, and not in the table's order.

Column: medi-104-e45567.nxml-Table_1-Protein; medi-104-e45567.nxml-Table_2-Protein
Genes (6): ATOX1, LARGE1, CBR3, CA3, GPNMB, HABP4

Column: medi-104-e45567-s001.xlsx-Sheet2-Table_S2_Genetic_instruments_for_1850_plasma_proteins
Genes (1806): CA12, FAM3B, CNTN2, ITGB5, CCL25, ART4, CD302, IQGAP2, IL4R, GATM, HCLS1, GUK1, CA14, TAGLN, TGM3, CD244, TGFA, FGFR1, NPY, LIMA1, ATXN10, GXYLT1, POMGNT2, MEP1B, PLA2G1B, CNPY4, HMBS, PLXNC1, HHIP, DLK1, IL9, ADGRE5, COL15A1, SNCA, CCL24, ICAM5, PLAT, MMP12, ADAM15, FCGR3B, SEZ6L2, AGRP, PRSS3, CST5, ENPP2, CXCL12, FOLR3, CD79B, PDLIM4, ADAMTS8, CXCL13, PTPRS, CNTNAP2, FRZB, CD14, CLSTN2, NFKB1, IL12RB1, TDRKH, PON1, HAGH, SF3B4, FAM3D, OLFM3, FGF21, EGFR, RIGI, CREB3L4, ACTA2, FTCD, SKAP1, TGM4, MLYCD, TFRC, HNMT, S100A4, AKT3, FCRL4, KLB, FLII, ISOC1, PCSK9, SNAP29, ASPH, UST, RRM2B, HTATIP2, KLC1, GDNF, NAPG, ADGRE2, IGFBP1, CCN2, ITIH4, PGLYRP2, INPP5B, EPHA10, CD69, KRT20, FCGR2A, CD68, DLD, ACADM, TES, LAIR2, MRC2, HYOU1, IL1RN, DKK3, POLI, DPP6, OXT, LIFR, ACOT13, CTSL, GSR, FAM177A1, CANT1, FGFR3, LRRC15, CRELD2, LMNB1, GMPR, SLAMF7, B4GALT6, LILRA6, HMOX1, COL6A2, AGRN, CLEC12A, AHCY, CCL8, ENTPD6, ADAMTSL2, GBP1, FXYD5, SRGN, TPST1, MTIF3, AOC3, CR2, LSP1, IFNGR2, IGF1R, ADA2, SLITRK6, DKK1, SPATA20, ARHGEF25, LAMC2, IRAK4, FSTL1, CRYGD, TBCC, KIRREL2, CA5A, KYAT3, PNLIPRP1, NID2, ANTXR2, IGSF3, SNPH, ALDOB, TLR3, WWOX, CREG1, BCAT2, RPS6KA1, LYPD8, GPD1, PTS, TREM2, SCO2, SDSL, CTRB2, NTRK3, SNCG, LXN, AKR1B1, C6, CCM2, ANPEP, GLB1, TCL1A, SPINK7, MANEA, PLA2R1, PEBP1, CCL13, C1QA, CDH5, WFIKKN1, ITGB6, TESC, CD40, CGREF1, NIT2, APMAP, ADGRG1, EPHX2, TXNDC15, CLMP, KL, MX1, SPINK5, FKBP1B, HEXIM2, RNASE1, ASPN, FKBP4, ANGPTL1, MFNG, SRI, SCUBE3, GALNT2, MCL1, TXNL4B, PDGFD, AK1, PSRC1, HDGF, LGMN, ESS2, ETFA, CCL4, C1QC, MFGE8, IL22RA1, PKP2, CST4, GNLY, REN, DSC2, TNFSF14, SERPINE1, WFDC1, OSCAR, ADSS1, DSCAM, ICAM4, HADH, ANGPTL3, UMOD, CABLES2, CEMIP2, ADAMTS15, NADK, CDON, ALDH1A1, B4GALT1, PFKFB2, HPCAL1, IL18, CPNE1, LAYN, TNFRSF8, PLXNA1, RAB6B, C1QTNF3, CHRD, PTK7, SEMA4D, CCN3, GKN2, ACAA1, IDH1, GGT1, F11, PDE4A, NUCB1, HEBP1, PKLR, GLRX2, CLPS, TPPP3, RSPO1, PCNP, CASP8, UGT1A6, SERPINB8, SMAP1, CHST4, CD300A, CD8A, CRAT, CYB5A, SLAMF6, PHPT1, NECTIN2, PLEK, INHBB, NPPB, TNFSF11, CA1, TNFSF8, CD300LF, CHI3L1, TFF1, IGFALS, SFTPB, SPINK2, RBM17, CLSTN1, IL18R1, SMPD1, GFRA1, SBDS, PTX3, PZP, PDGFC, PPP1R14A, SHANK3, CPN2, ALAD, SLAMF1, SELPLG, CCL22, DDX19B, ACY1, ANGPT2, BANK1, CHGB, CFHR4, AP1G2, ALPG, LPA, CNP, TAFA5, TBC1D23, IL10RB, SEPSECS, KEL, GCKR, CRHBP, GRPEL1, EGFLAM, ADH7, CLEC10A, STK4, TNFAIP3, HSF1, MAPRE2, IL2RB, TFF3, VSIR, GFER, CLEC7A, CD70, DNAJB1, CCN4, CTSB, HTRA1, ADH5, LBP, KDR, SH3BGRL2, C1orf198, LRPAP1, NCAM1, NPNT, IL1RAP, LGR4, APBB1IP, SCARA5, GPC6, ST3GAL6, ERP44, YWHAB, VPS26A, IGSF8, NFASC, STX16, EGFL7, CCL2, CD7, FABP6, CYB5D2, PXDN, DNAJC10, DARS1, MPHOSPH8, BAIAP2, CBR1, GALNT16, TK2, HRG, HAVCR1, BLVRB, TAGLN2, LRIG1, IL16, XCL1, RBP2, PPFIA1, SPOCK2, BTNL9, CALCB, SERPING1, ANXA11, SERPINA3, POR, CPB2, PRDX1, TPM4, CINP, SELP, HPSE, CDH2, PPCS, ENPEP, ERBB2, C2CD2L, SAA1, IL17D, CD300C, MZB1, VWA1, SPOCK3, GDF15, LGALS3, TMEM106A, CCL3L1, ARHGAP45, CDH6, MASP1, AOC1, TSTD1, DPT, MXRA8, PCSK2, IDI2, CFHR3, SHBG, EGF, PIANP, FETUB, WWP2, CPVL, CLIC5, CHMP2B, UNC45A, TIMP3, CDKN1A, MAGI2, TRIP10, PSG9, TFPI2, SMPDL3A, PCDH17, DECR2, PLEKHA1, IL17RD, ROBO2, PIK3AP1, TMEM106B, COL18A1, SNX1, REG1B, FAIM, PCBD1, CSF1, IL27RA, SEMA6B, MAP4K5, TEK, CCN1, THBS2, IDI1, NNMT, KIR2DL5A, MAN1A2, NDRG3, TNFSF12, ADAMTS5, GAS6, CRLF1, FGF23, NUDCD3, PLG, FSTL3, GAA, COL4A1, SCLY, CRIPTO, CX3CL1, HSPG2, IGFBPL1, MUC16, GNPTG, PLXNA4, MGAT2, LEP, MANF, SERPINA10, HYAL1, ITGA2, ESD, PPT1, RWDD1, KPNA6, APOC3, FAM171B, SDCBP2, IRAG1, NMRAL1, NMNAT1, ERAP1, ADAM23, ADAM8, ICOSLG, SCRN1, SPRY2, POSTN, CES2, IGFBP5, ATP1B2, TNFRSF10A, TBC1D17, CD300E, ACADSB, SULT2A1, MEPE, LILRB1, IL15RA, CYTL1, PTHLH, CLEC1A, APOL1, LTF, APOC1, CD209, B3GAT3, ABHD10, LTBP3, SDF2, PLA2G15, GRAMD1C, S100A2, HGF, LYAR, MGAT4C, FABP9, DKKL1, CD177, GAS1, PTN, ALPP, CCL27, TIMP4, CXCL10, PRTG, CCL14, PMM2, FCN1, FH, ZBTB16, DPY30, UBE2F, CTSD, IL23R, NUB1, NDE1, ADM, NLGN2, CST7, CTRB1, LANCL1, PSME2, HDHD3, SIRPA, CD46, ALKBH3, IGLON5, CCL4L1, DAPP1, AMY2B, SPINK6, SERPINF1, GSTO1, POGLUT1, TFF2, IL22RA2, DPP4, SYT11, ASL, SPINT1, FOLH1, OLFM2, DTD1, SOD3, ROR1, CLN5, SFRP4, VSTM1, ATXN3, FN1, CLIP2, CCL23, CRH, SLITRK3, NAGPA, SERPINE2, MERTK, IFNLR1, GLYAT, CDNF, TCEA2, GGT5, HOMER2, LY6D, NCS1, MYDGF, MYORG, IGLL1, BST1, NDST1, IL6ST, FCER2, PAEP, LCN1, THPO, HBZ, S100A14, ASF1A, ALDOC, FMOD, GRN, AKR7A2, CNTN5, ITLN1, PBLD, ZFAND1, FGG, NFU1, PFKM, NSF, APOBEC3G, S100A16, UROS, HIBCH, ITIH2, CARD9, PDGFRA, BID, USP15, ELOA, IGDCC4, CCNH, RNPEP, NUDT9, SERPINA9, GUCA2B, NAP1L4, PDE3A, OAF, TP53I3, HS3ST3B1, GP5, PRPSAP1, C1QTNF9, CLEC1B, AIF1L, VEGFA, KLK1, NPPA, PIGR, REG3G, PC, CXCL5, CKM, TIRAP, BCHE, LILRB2, PROS1, CA10, RPN1, C1QTNF5, AZGP1, RARRES1, AKR7A3, SIAE, PLXDC2, CRP, AHSG, NCR1, WASF1, MGLL, MATN3, MTHFSD, LZIC, ATP5IF1, FASN, LILRA4, TNFRSF9, ABO, EGLN1, TPMT, TF, ITIH1, NPTXR, PTPRF, LRP12, STIM1, FAHD1, PTPRM, CA13, SETMAR, PVR, FGFBP1, PSG3, PDK1, PTGR1, MDGA1, CLEC6A, ICAM3, RAB21, NEK7, NINJ1, REXO2, ATRN, FOLR2, H6PD, PI3, DNER, CADM1, PILRB, KLK4, NTM, RAP1GDS1, PLOD2, F2R, LTBR, DNAJB6, SPINT2, EFEMP1, C8G, PAM, FBLN5, CRYBB1, LDHC, CD72, ITPKA, POFUT3, CNTN4, MCAM, SPARCL1, PRTN3, BMP6, FGFBP3, CPOX, RFESD, NT5C3B, IGFBP7, MSLN, MARCO, DCLK1, CDHR2, CHMP1A, UBE2C, CRYZ, GRK5, ST3GAL1, CASS4, C1RL, IL1R1, HSD17B14, PILRA, CST1, EFNA3, DCXR, CC2D1A, THOP1, ADAMTS13, NETO1, ANXA2, APP, RNASE3, CST6, DLK2, IRF3, VSTM2L, A2ML1, COL9A1, RABGAP1L, ARFIP1, PCYOX1, CERT1, SEPTIN9, ITGB7, ECH1, THG1L, ITGAM, ARSK, PTGES2, BCAN, NRP2, INSL5, MEGF10, SAA4, CRTAC1, PCDH1, FBP2, FCGR2B, PF4, B3GALT6, SFTPA1, HBQ1, PLCG2, MTHFS, PDCD6IP, LY75, QPCTL, SORD, PLTP, DSG3, MUC13, QDPR, BSG, CHAC2, PSG1, IL33, LILRB5, ST6GAL1, CA8, SAA2, HGD, LRP4, KIR2DL4, MSR1, SCARF2, CRADD, PRKCA, CPXM1, SNX9, ISCU, CSF2RB, LGALS2, VAT1, TREM1, KLRD1, MET, NAAA, CALCA, SRA1, AMIGO2, SERPINB5, DBI, CRACR2A, SWAP70, KLK14, LYPD3, TMEM190, IGFBP6, HEXB, HS6ST1, FUT5, TMEM132D, HAPLN1, SLC16A1, CCDC126, ADGRB3, IGFLR1, COLEC11, CST3, CD59, FABP5, CNTN3, KLKB1, F7, NT5C3A, BRSK2, PAMR1, PIP, THBD, OMG, FGL1, CPB1, CTSF, A4GALT, NUDT2, NAGK, CD207, UROD, IL18RAP, FCMR, ADGRF5, PRDX5, COLEC10, SARS2, DSG2, ANG, SERPINA5, DYNLL2, MAPK12, RBP5, CHST11, TIMD4, GALNT3, SLITRK1, EPHA2, PAG1, IL1R2, NECTIN4, LEPR, BCAM, ACAT2, ADH4, GOLM1, GSTZ1, CFD, ESAM, NRTN, DEFA5, NMRK1, VCAN, KNG1, IL11RA, ERLEC1, NOTUM, KLRK1, VWA2, ROBO1, PTPRN2, DTX3, MTPAP, THBS4, NMB, WFDC2, SH3BGRL3, TFPI, SEMA5A, TEPSIN, BTD, CAPG, CD160, NT5C, SIRPB1, PIP4K2A, METTL24, CD5L, PSAP, NANS, TNFRSF1A, TGFB1, GCDH, WARS1, ABLIM3, CD28, AREG, IFI16, FGFR2, CTRC, ARSA, LEAP2, C1S, LAMP3, CXCL8, PREP, APRT, SYK, CCDC80, LGALS4, ARG2, BIN1, IL12RB2, PDCD1LG2, NHEJ1, B3GNT8, TNFSF13, HSP90B1, PXN, C9, ASGR1, CA4, PTPRU, XCL2, SCARF1, DCBLD2, CCL20, SESTD1, GFRAL, POGLUT3, PRSS8, BTC, TINAGL1, FAM234B, MMP1, CCS, TGFBR3, CRNN, RNASE2, PPIE, GHR, CTSC, OGN, ROR2, NQO2, GGPS1, HDHD2, LGALS8, DARS2, SIGLEC9, GALP, PLXDC1, FAM20B, LECT2, LYPLAL1, IL17RB, ACAN, SHMT1, ODAM, SAMD9L, CD22, ACOT8, REG1A, TYMP, RAB31, RNASE6, PRELP, SERPINA11, RMDN1, CES3, CD74, BDNF, TIGIT, EPHB1, F2, ARSB, HDGFL3, ART3, TNFRSF19, SLC39A5, ITGAV, ACADVL, TNFRSF11A, LPO, SIGLEC1, ISG15, RECQL, PTPRJ, ANGPTL2, SELL, CD55, OBP2B, LILRB3, GCNT1, PCOLCE2, CA6, HS6ST3, SEMA3G, PSMB1, ENTPD1, GZMM, PROK2, CPA4, DSG4, TMEM132A, NT5M, TACSTD2, GLIPR2, PEAR1, CFL2, LAG3, TPSB2, SEMA3C, EFNA1, AKR1A1, NT5C2, TLE5, CTSH, RTBDN, FBLN1, ENPP5, NAXE, SEZ6L, NELL2, RNASET2, GSTA3, LILRA3, GLRX, CNN1, COL2A1, NBL1, BPNT2, CIAPIN1, LRP8, NELL1, LSAMP, CDCP1, ECI2, REG4, CLEC4G, CLEC11A, ECM1, SLITRK5, APCS, IL6R, ADM2, NME4, FJX1, RPIA, ADAMTSL1, ENPP7, GNPDA1, TCN1, SORT1, UPP1, ZG16B, ITGB2, CETN3, PSMG3, PDK2, PLXND1, GLCE, DLL1, FCRL6, RTN4R, GALNT10, KRT5, MANBA, DFFA, NT5E, CALCOCO1, BOLA3, CCL15, SPON2, TNFRSF17, SLAMF8, PSMD9, NPW, ADAMTS16, NRCAM, ULK3, MTRF1L, FST, SERPINA4, CLUL1, TWSG1, GFRA2, LGALSL, NUDT1, MCF2L, COL6A3, ADH1C, PMEL, PENK, IL17B, ENSA, KCNAB2, ANKRD27, GZMH, MSTN, ENO1, HABP4, COCH, NEO1, OLFML3, IL2RA, IGFBP2, B3GLCT, CPQ, RET, FABP2, UNC5D, FAP, PCOLCE, MAN1C1, ARPC1B, LYZ, IFNAR1, SAT2, MAVS, COL6A1, UBXN2B, IL32, BET1L, MST1, CTSV, PCSK7, PRDX3, PGF, ARB2A, MMAB, MAN2B2, CD4, SIGLEC5, VNN2, CEACAM5, RBP1, ECHS1, SSC5D, MYOC, MSMB, ELMO1, KLK11, CD300LG, ENTPD5, COMP, PRCP, METAP1, PRPSAP2, SELE, CES1, LARGE1, EPS8L2, SMOC2, PGM1, ACAT1, AGAP2, CFHR5, SERPINA1, ITGA11, PPIC, WASF3, IL34, DDX19A, CHRDL2, NTN1, QSOX2, PPIL1, DEF6, FAS, FLRT3, SEMA6A, MMP8, ANGPT1, SERPINA12, ENPP6, FGF7, GGH, SDF2L1, SERPINF2, HSPB1, SERPINB9, SOD1, RRM1, THSD1, NBN, CXADR, TNFRSF14, ACP5, CD274, PDIA5, CRISP2, KIAA1549L, APOF, TNFAIP6, LACTB2, PRSS2, CSGALNACT2, C5, TNFAIP8, LUM, MANSC1, FABP4, ATOX1, PDLIM1, SGK3, ENO2, CROT, SLPI, ANGPTL7, RBP4, TNFRSF13B, ERN1, B4GALT2, CCL5, FABP1, PNLIPRP2, SIGLEC12, NFKBIE, LIPN, GMPR2, TMPRSS15, SPINT3, FASLG, LYVE1, PSAPL1, CD33, NUCB2, LAMA4, NPTX2, KLK7, FKBP5, RGMB, PTGFRN, VAMP5, GLT8D2, DECR1, BOC, RGMA, PLA2G2A, PROK1, SPHK1, CHST15, QPCT, PF4V1, FCAR, TMPRSS5, TYRO3, MTHFD2, MSRA, MAPK13, NCAM2, PRDX6, CD276, CBLN4, FOLR1, CXCL11, GPR37, VMO1, BOLA1, MYBPC1, POFUT1, FBP1, RNASE4, PCSK1, TNFSF10, MGMT, APOH, SCUBE1, ENO3, CD163, ENDOU, BMPER, SLC39A14, THY1, CD48, KYNU, FOXO1, MAD1L1, SIGLEC6, PADI2, ICAM1, RETN, CSTB, MAPK9, RILP, DDC, ESM1, GSTT2B, MME, NTF3, IL33R, CAMP, SERPINH1, PTGR3, IL17RA, SPINK4, ITGA6, KLK13, PTGDS, DNAJB11, BAG3, CNDP1, SPOCK1, CELA3A, IHH, ALDH6A1, TGFBI, DPEP1, CPLX1, HPGDS, PPA1, MEGF9, GP6, CHL1, PGM2, NTRK2, CDH17, IL27, ENG, ISLR2, TNFRSF10B, BDH2, ACP6, ASAH2, MMP9, RARRES2, FGF2, HGFAC, IFNL1, EPHB6, CBR3, CCL3, SCGB3A2, CXCL16, AKR1C4, EPHA1, LCT, CXCL6, PIK3IP1, VWC2, PGLYRP3, DTYMK, CLEC4D, MIA, OVCA2, GPCPD1, SCAMP3, ORM1, MPO, CACNA2D3, ITIH5, TNFRSF6B, DEFB1, FCRL1, ARG1, IPCEF1, CD200R1, C4BPA, XXYLT1, CELA2A, FAM151A, TAPBPL, ERO1B, ERAP2, SIGLEC10, MGAT1, IL5RA, BLMH, CD200, ENAH, SERPINB13, AARS1, MPI, ALDH3A1, UNC5C, DNAJC30, KIT, MXRA7, MMP3, CDHR5, SPHK2, INHBC, SCGB3A1, DNAJB4, CTSS, OAS1, CEP43, AFP, DPP10, MFAP4, ST8SIA6, APOB, TAC1, CMBL, PECR, DNAJB12, GALNT13, MMP13, TREML2, UCMA, CBLN1, WIF1, LRP11, VOPP1, CPE, SFTPD, ELANE, PATE4, CFI, ENGASE, PARP1, AFM, SIRPG, MCEE, CCDC134, GPC1, FUCA1, OLFM1, CKMT2, FKBP7, MFAP2, GPNMB, KITLG, YEATS4, MTMR6, EDAR, GP2, CALCOCO2, MYZAP, CD164, DPEP2, DRAXIN, RAD1, LRRN1, ALCAM, CEACAM8, CHAD, DNMBP, GSN, VTN, GLTPD2, TRIM3, TBCB, LY9, ADIPOQ, TRDMT1, GC, FCRL3, PGP, PARVA, SHH, CXCL14, LGALS3BP, SORCS2, PAPPA, DNPH1, MMP16, MMP10, CKAP4, AKR1C1, CAPN2, PSG7, CLEC4C, CRIP2, CTSZ, POLM, SAR1A, IL10, NPTX1, VAV1, KLK8, F13B, SIGLEC7, P4HB, MATN2, LRIG3, VASH1, TIE1, CFH, QSOX1, RALB, HINT1, CAT, COLEC12, LDLRAP1, LGALS1, PRSS57, CHIT1, RELT, VEGFC, AMY2A, ACVRL1, APOA4, ADH1A, PACSIN3, CSRP1, F5, IDO1, AGT, AMN, CD109, CLEC3B, GNRH2, TPST2, NPL, CRELD1, LDHA, ACE, GZMK, IDUA, CEL, SPON1, ANXA4, IL7R, FGF5, CTSO, CLEC4A, CD6, IFNGR1, IGFBP3, CHST9, PRSS22, FAM20A, IGF2R, GLO1, MGP, AP2A2, B4GAT1, BTNL8, ACP1, GZMB, PLA2G7, CCL7, SFRP1, DUT, NSFL1C, SEMA4A, PDE5A, SFTPA2, FAM162A, EPHB2, KLK3, MMP19, IMPA1, PRTFDC1, CRTAM, ACOX1, NCAN, CPZ, RTP4, C7, A2M, VIM, SCG3, MMP7, ADA, DDT, LPL, REG3A, AARSD1, PMM1, ZYX, CD1C, GM2A, CD83, GSS, NAGLU, PLXNB2, VCAM1, SSC4D, SNX8, KAZALD1, APOE, UBASH3B, FUT3, FES, AXL, GNMT, PON2, AXIN1, LY96, GRHPR, HJV, TRIM5, MGAT4B, LEFTY2, SV2A, CHGA, COMT, EFS, ASRGL1, NQO1, TGM2, APOA5, CR1, FUT8, PON3, CNRIP1, TEC, CAMKK1, CXCL1, MAX, FLRT2, RTN4IP1, SVEP1, C3, A1BG, SEMA7A, STARD5, LMAN2L, EPHA4, MATN4, PRSS27, PODXL, TPSAB1, F11R, MBL2, CPA1, SULT1A3, KIAA2013, CNTFR, PLA2G12B, CDC27, DPP7, RSPO3, SMOC1, AGXT, BPHL, TSG101, PDCD5, BST2, GPA33, PADI4, GPX7, CPM, CD58, NT5DC3, PRXL2A, CNTN1, VIT, EPB41, CEP20, NLGN1, LTBP2, SCGB1A1, SRL, SIGLEC14, LAIR1, EPHB4, FCRLB, GLRX3, BPI, HAVCR2, NOG, ANXA5, PPID, PLEKHA7, NEGR1, PPCDC, COL10A1, PVALB, GZMA, SEMA3E, CXCL9, OSMR, APOL3, GALNT7, LILRA2, CD38, GCLM, CST2, LILRA5, HAPLN4, KLK12, GSTP1, RAB22A, NUDT12, TNC, EVL, SULT1A1, C1R, HP, CFHR2, MRC1, ADH6, SIRT3, SECTM1, DTD2, PLAU, WFIKKN2, UGDH, EVA1C, TNR, SLC27A4, PSMB4, CCL17, CD63, TMEM132B, ITIH3, TNFRSF1B, BIN2, EPO, KLRB1, GPC5, NRP1, MANSC4, IVD, CCL16, IL18BP, CCL18, PGLYRP1, ADAM22, DUSP28, KLK10, FIS1, PLAUR, SOST, MITD1, SPINK1, CPPED1, KREMEN1, CRABP2, FCRL2, RIDA, PSG4, EREG, NTN4, GREM1, FER, IL36R, PDCD6, VASN, CCL26, BPIFB1, EBI3, GSTA1, RBKS, PDGFRB, SCARB2, VTCN1, STAMBPL1, IL12B, RAB1A, CA3, SDC1, SUMF2, NUDT5, FCN2, CASP3, MPPED2, PLD3, TMEM132C, FAH

Column: medi-104-e45567-s001.xlsx-Sheet3-Table_S3_Results_of_proteome-wide_Mendelian_randomization_analysis_1128_cis_pQTLs_of_essential_tremor
Genes (1096): LGALS4, SRI, PPCS, SERPINF2, LARGE1, MSLN, SMOC2, IDI2, ERLEC1, PGF, CA10, POR, CHIT1, PADI4, FAM20B, ANXA4, ASGR1, HDGFL3, NUCB1, EFNA1, PDGFRA, CHRDL2, MAGI2, ANGPT1, LTBP3, PDK2, LIPN, ZYX, PMEL, IL17B, XCL1, ACADSB, REG3G, AGRN, ISLR2, ERAP2, CASP8, GXYLT1, SERPINF1, GALNT3, GLTPD2, CAMKK1, PAM, SLITRK1, CCN3, ADSS1, S100A16, SFRP1, NT5M, LAIR2, CD72, CXCL6, CLEC1B, CASP3, PGP, FBLN1, NSF, RIDA, DNPH1, SPATA20, EPHB1, PIANP, GP2, OMG, SELPLG, HTRA1, SEMA6A, SKAP1, SERPINA9, PTGR1, MST1, SULT2A1, PRELP, SPHK2, SEZ6L, CRP, DSG3, SHH, IGLON5, CHGB, PGLYRP2, AKR1B1, LYPD3, WWP2, WFDC1, CFHR5, UMOD, RNASE2, PRKCA, TMEM106A, BIN1, SCARA5, CPE, LPL, MMP1, CANT1, CA5A, FCGR2B, SERPINE2, RNASE4, VAT1, TIGIT, CES1, COL2A1, MANSC1, ZBTB16, FAM3D, NTN4, GNPDA1, SERPINA5, TMEM132B, CTSO, ANG, ITGAV, CCN4, ANGPTL1, FGF23, AKR1C1, AXL, CARD9, CD109, FLRT3, TCN1, ERBB2, ENGASE, PSRC1, FLRT2, MMP3, ECM1, PSMB1, VEGFC, CXCL9, SCARB2, IGF1R, MTHFS, SEMA4A, ACOT13, PIK3IP1, GPX7, NFU1, NDE1, CD300A, AMY2A, SLITRK5, ST8SIA6, C2CD2L, C1QC, MMAB, CETN3, CCL27, EPHA10, F2R, GFER, CNTFR, SAA2, IGSF8, GDF15, PDCD1LG2, PPID, CCL2, CCL18, EVL, STAMBPL1, CCL5, B4GALT6, NAGPA, FUCA1, MX1, TREM1, PDCD6, DNAJB11, VASH1, PENK, ADH5, MEP1B, SPOCK3, BPHL, B4GALT1, GLRX3, TMEM190, MCEE, SORT1, CD38, SCO2, NELL1, UNC5D, CLEC6A, DTD1, ARHGAP45, ANXA2, DCLK1, CDNF, LYVE1, AOC3, GALNT13, ATOX1, LGALSL, DDC, SUMF2, SMAP1, SMPDL3A, ATP5IF1, ITGB7, AP1G2, NRP1, S100A14, GZMA, ALDH1A1, ALAD, PLXND1, ADAMTS16, IL16, AMY2B, SNAP29, RNASE6, RBP4, CD200R1, SLAMF1, NUDT9, PON2, ARSB, ANGPTL3, FKBP5, PODXL, PECR, LEAP2, LGR4, PLAT, FRZB, POLI, GSTZ1, LRPAP1, PTPRS, CCL25, KIRREL2, TMEM132D, GPC6, STK4, TNFRSF1B, CDC27, NT5DC3, NT5C, RWDD1, MMP10, CSTB, ENSA, SIGLEC7, SBDS, MAPK9, NTN1, HDHD2, ADH1C, VWA1, EFS, NME4, RARRES2, CPPED1, RIGI, IDI1, CBR3, FKBP1B, MAX, XCL2, NDRG3, TSTD1, CNPY4, COL10A1, SNX1, DKKL1, CNDP1, DSCAM, BTD, HSD17B14, VWA2, LDLRAP1, ASF1A, GALP, HEBP1, CA13, GLO1, DTD2, PACSIN3, SYK, GRPEL1, OGN, BAG3, FGFBP1, CREB3L4, FABP1, TCEA2, BSG, MRC1, GPA33, BDNF, NFKBIE, TNFRSF13B, PLA2G1B, MUC13, LAMA4, RAB31, GUK1, CD48, ADAMTS13, GC, CRNN, FAM171B, CELA2A, TFPI, RRM2B, NADK, DTYMK, ABHD10, SULT1A3, GMPR2, C1QTNF3, HMOX1, INHBB, PARP1, BOC, SESTD1, MGAT4B, CEACAM8, SERPINB9, ICAM1, FGF21, KL, INHBC, GCLM, TNFSF12, BCAN, ABLIM3, LMNB1, PPIL1, PGM1, TGFA, NCAM1, HRG, FABP9, GGPS1, TPST2, IMPA1, CCN1, IFI16, TAGLN2, IL7R, AGXT, CD7, ENPP6, PLXDC1, ICAM4, NETO1, NT5C2, GNLY, DEF6, THOP1, IL6R, PTPRM, CNRIP1, FAH, TGM4, AOC1, PTS, APCS, IL1R1, CLEC7A, ADAM23, RFESD, EFNA3, CA3, SPINT1, NPL, IGFBP3, ALPG, NMRAL1, CRH, CST2, LTBP2, ARG2, GFRA1, FLII, CRTAM, COMP, TYRO3, MANSC4, CTSC, REXO2, CAMP, MFNG, CCL7, GFRAL, PVR, EGFR, MYZAP, ACAA1, CHST9, CBLN4, H6PD, ECI2, LILRA6, TK2, CADM1, LGALS1, TF, FIS1, IFNL1, KYNU, SEPSECS, GDNF, APOH, POGLUT3, WIF1, KLC1, ITIH3, EGLN1, CA4, LRRC15, FCGR3B, ERN1, LBP, RBP5, TGFBR3, MTRF1L, VSTM1, IRF3, MIA, CXCL14, DNAJC10, CR2, AKR1C4, CSGALNACT2, NDST1, WASF1, FGF7, VOPP1, FSTL1, GPR37, NFKB1, NMB, MYDGF, CPA4, PTPRN2, GPCPD1, PAEP, HADH, NRP2, TBCB, CRIPTO, AZGP1, SMPD1, COCH, PVALB, SFTPD, IPCEF1, UST, ACVRL1, CST6, CD14, NTF3, PLAUR, WFDC2, FUT5, ELMO1, CDH2, GPC5, ATRN, SV2A, ADA, GUCA2B, CD207, KYAT3, FCRL2, AP2A2, GPC1, FGG, KLK14, RELT, PTPRU, HP, HSPG2, AKR1A1, ART4, PLA2G2A, GAS6, SERPINA12, LECT2, GSTP1, FAM234B, SEMA4D, PON1, CXCL1, WFIKKN1, CFI, GRAMD1C, PFKFB2, SERPINB13, HHIP, IFNAR1, CRISP2, CLEC4C, NPNT, CST5, TNFSF8, ITGA11, CPLX1, UNC45A, SAR1A, KIT, AFM, TNFRSF14, MAPK13, PROK1, B4GALT2, ACAT1, CACNA2D3, IL2RA, CLEC4G, FAM162A, CCL23, THBD, FCN2, ADAMTSL1, MTPAP, LRIG1, PPFIA1, ATXN10, CCL3L1, IGSF3, MEPE, RARRES1, CPN2, BET1L, DTX3, UGT1A6, PTHLH, GGT1, F11, ECH1, PXDN, FOLH1, TNR, FASLG, PCSK9, NLGN1, NAP1L4, LAMC2, GBP1, SYT11, FABP6, PC, SEMA5A, CD160, LGALS3, SELP, P4HB, NUDCD3, KLB, ITIH2, ITGA6, AARSD1, CTSL, C1QTNF5, ARB2A, IL1R2, TGFBI, PLEKHA7, ANTXR2, HYOU1, TMPRSS15, TLR3, ANXA5, ENG, C1R, IFNLR1, TRIM5, PLTP, C7, CSF2RB, ALCAM, PTPRJ, CD8A, REG1A, CCL8, SLAMF7, ESS2, PREP, GLIPR2, THBS4, SLAMF6, BIN2, DUSP28, OSCAR, AXIN1, SIAE, BOLA1, NANS, SCGB3A2, CCNH, CBLN1, ICAM3, C5, TDRKH, FAM151A, PLCG2, MGAT4C, IHH, SETMAR, SF3B4, IL5RA, CLEC3B, ADIPOQ, SCARF1, A2ML1, LILRB5, SERPINA4, LAIR1, SECTM1, ACP5, MLYCD, OLFM3, CYTL1, PDGFC, CHRD, MCF2L, CD83, CFH, MANEA, SCUBE1, TNC, BAIAP2, SPARCL1, FOLR1, IRAK4, PTK7, IL10, PF4, CCL16, VMO1, CCL3, GNRH2, CPB1, MEGF10, MAVS, AKR7A2, ROBO2, POLM, CA12, TCL1A, ADAM15, NPPB, TEK, NAGK, FCN1, MFGE8, DKK1, DEFB1, MGMT, SLC39A14, RAB6B, CD5L, UBE2F, SHANK3, TNFRSF17, RTN4IP1, ERO1B, ANGPTL2, CEACAM5, EFEMP1, IL27, TREML2, PGLYRP1, COL6A1, SCRN1, PRSS2, RBP1, SORD, SERPING1, SCLY, CST4, CKMT2, GAA, CPA1, IL22RA2, ITPKA, RTBDN, ENTPD1, C1S, GLRX, ADM, CD300LG, PCSK1, SFTPB, PLD3, CPB2, CD4, CD6, VPS26A, IL10RB, ITIH4, POFUT1, GSN, COL6A2, SELL, PRDX6, KAZALD1, POGLUT1, FKBP4, RBP2, KIAA1549L, CRYGD, VNN2, SSC4D, BOLA3, FER, CCL14, INPP5B, IFNGR1, DNAJB4, ARPC1B, SIGLEC1, CPOX, FGFBP3, PTGDS, KPNA6, HGFAC, BCHE, NAPG, ARFIP1, MARCO, PEAR1, SLITRK3, STX16, NOTUM, CRELD1, MTHFD2, APMAP, HCLS1, NBL1, FMOD, PIP4K2A, NAAA, TMEM132C, FAS, CD164, CRLF1, HAGH, ALDOC, FABP2, GFRA2, COL6A3, IL1RN, NTM, AKR7A3, CCM2, CHAC2, SPHK1, IL2RB, ADH1A, LCN1, CTSS, FCAR, HS3ST3B1, SEZ6L2, PAMR1, PRPSAP2, NPTXR, CLEC10A, HYAL1, MAP4K5, ACADM, GREM1, HOMER2, PKLR, ITIH1, PPT1, CD79B, RNASE3, CD209, CD33, IL18RAP, UBASH3B, CD163, ETFA, GRK5, ANGPT2, NPPA, KLK13, EGFLAM, HMBS, SNCG, QDPR, F13B, YWHAB, FCRL6, CIAPIN1, GHR, HDGF, OSMR, CAT, SPRY2, LMAN2L, LYPD8, FGF5, ACP1, CEP43, TRIM3, CCL13, KLRB1, NMRK1, NUDT5, ARG1, TIRAP, CBR1, QSOX1, FCER2, CXCL8, IL9, HGF, ADGRG1, ALKBH3, KRT5, OLFM1, NT5C3A, CD68, CELA3A, LY6D, CXCL13, B4GAT1, SVEP1, NAGLU, APOE, ARSA, PRSS8, IL15RA, MAN1A2, CRADD, CCDC126, PDGFD, CRELD2, NIT2, SERPINA3, TNFRSF19, CHL1, DPY30, UCMA, GRN, RPIA, PCYOX1, IL6ST, PPP1R14A, AFP, NPW, SPINT2, IL11RA, DKK3, CEP20, FAHD1, DNMBP, FAM20A, SPOCK1, CALCA, AHCY, CPVL, S100A4, AK1, ADH6, CD69, IGFBP6, PPIE, CPNE1, MPO, ADAMTSL2, SIGLEC14, PRSS22, CA8, ADH7, IFNGR2, LRP8, TXNL4B, C4BPA, MAPRE2, CNTN1, ACAN, SIRT3, HSP90B1, CLIP2, FABP4, F11R, NCAM2, SAMD9L, NQO1, PSME2, REG3A, PDLIM4, STIM1, NSFL1C, CLEC11A, C6, EPS8L2, PLOD2, TSG101, SPOCK2, PIK3AP1, CABLES2, HAPLN4, APOA5, PTGR3, AGAP2, CHST4, LIFR, RGMA, FGF2, ODAM, PLXNA4, GGT5, ROR1, GGH, B3GALT6, VTCN1, ADAMTS5, COL9A1, PCBD1, ENPP2, MGP, PCOLCE2, LUM, VCAM1, ENPEP, CFD, SERPINA10, IL23R, NEO1, GALNT10, SLITRK6, A4GALT, DNAJB6, CERT1, RMDN1, TNFRSF10A, MPPED2, EPHB2, FCMR, FCRL3, LEPR, PRCP, SCAMP3, DPP6, SNPH, MXRA7, MATN4, FGFR3, PI3, DNER, PTN, TFF1, IL12RB1, IGFLR1, BDH2, VEGFA, DLK2, CDCP1, SCGB3A1, ST6GAL1, ENDOU, ADA2, IL34, TP53I3, ATXN3, CTSV, KNG1, INSL5, CRACR2A, C1QA, NPTX1, SDF2L1, CINP, THBS2, FGFR1, RNASET2, PTX3, POMGNT2, GRHPR, DNAJC30, SEMA7A, SFTPA2, HAVCR1, TACSTD2, MMP7, RNPEP, LYPLAL1, CD276, CCN2, TESC, EGF, TAC1, PON3, COL15A1, FCRLB, CTSD, STARD5, TMEM106B, LGMN, LRIG3, HNMT, UNC5C, THSD1, EPB41, DLL1, LTF, NFASC, IL22RA1, IDO1, BPNT2, NTRK3, LPA, NLGN2, RAP1GDS1, NUDT12, OLFM2, PPA1, PAPPA, ESAM, PRXL2A, CD59, FOLR2, CD300C, CKM, VSTM2L, AKT3, SDCBP2, C1orf198, CLIC5, ROBO1, NECTIN2, PDCD6IP, SFTPA1, QPCTL, CST3, CEL, PTPRF, TPMT, VSIR, SIGLEC5, MPHOSPH8, FOXO1, GSTO1, BST1, CA6, BMPER, USP15, F7, C3, NCAN, RSPO1, NECTIN4, ST3GAL6, CKAP4, MMP12, DSG2, CHGA, PPIC, PDE3A, PCDH17, DBI, CST7, SCGB1A1, PLA2G12B, HEXB, ESD, CHMP2B, LPO, HABP4, MYBPC1, CTSB, TNFRSF11A, CHMP1A, IGFBP2, LRRN1, ASPN, SULT1A1, TXNDC15, TNFRSF8, CD55, BLMH, GPNMB, TNFRSF9, GKN2, MRC2, SIGLEC10, ANPEP, BCAM, GCNT1, HEXIM2, MMP8, TBC1D17, A2M, ALPP
